Paper: PMC5748710
Gene lists read by software from the paper's tables and supplementary files (Rummagene). Names were converted to human gene symbols, whatever the organism studied; row order is not kept.

Column: genes-08-00392.nxml--Gene_Symbol
Caption: of the aforementioned four disease classes and listed them in Table 2, Table 3, **Table 4**  Information on important disease genes of “psychiatric”DRD4SLC6A4AKT1APOL4COMTBDNFSLC6A3CHI3L1APOL2HCRTHTR2A
Genes (11): COMT AKT1 CHI3L1 APOL2 DRD4 APOL4 HCRT BDNF HTR2A SLC6A4 SLC6A3

Column: genes-08-00392.nxml--Gene_Symbol_1
Genes (19): KCNJ11 IL6 AR BMP15 TBX19 GPD2 ENPP1 ABCC8 GCGR STAT5B IRS2 IRS1 HNF4A STAR CYP11B1 FSHB PAX8 SLC2A4 CAPN10
